Paper: PMC4711374
Source: Rummagene, which extracts columns of genes from supplementary tables. Genes are given as human symbols even where the study used another organism, and not in the table's order.

Column: v1.xml-Table_II-Gene
Genes (5): CNP GAPDH MAG MBP UGT8
